Paper: PMC4152143
Source: Rummagene, which extracts columns of genes from supplementary tables. Genes are given as human symbols even where the study used another organism, and not in the table's order.

Column: ijmm-34-04-0947.pdf-5-Unnamed_4
Genes (8): APCS, C1R, CA1, HBA1, HBB, HP, SERPING1, VTN

Column: ijmm-34-04-0947.pdf-6-Unnamed_4
Genes (27): A1BG, A2M, AHSG, AMBP, APOH, APOL1, C3, C4B, CLU, CP, F2, FGB, HBA1, HBB, HPX, HRG, ITIH1, ITIH2, ITIH4, ORM1, PON1, RBP4, SAA4, SERPINA1, SERPINA3, SERPINC1, SERPING1

Column: ijmm-34-04-0947.pdf-7-Unnamed_4
Genes (19): AFM, APOA1, APOA2, APOB, APOC3, APOD, APOE, C4BPA, CFB, CFH, FGG, GC, KNG1, PGLYRP2, PLG, SERPINF2, TF, TTR, VTN
